Paper: PMC10134047
Source: Rummagene, which extracts columns of genes from supplementary tables. Genes are given as human symbols even where the study used another organism, and not in the table's order.

Column: v1.xml-Table_1-Gene
Genes (10): APOB BRCA1 BRCA2 CACNA1S GLA KCNQ1 MYH11 PKP2 RYR1 SCN5A
